Paper: PMC9912572 (part 3 of 4)
Gene lists read by software from the paper's tables and supplementary files (Rummagene). Names were converted to human gene symbols, whatever the organism studied; row order is not kept.

Column: 12885_2022_10491_MOESM3_ESM.xlsx-MESO-id
Caption: low expression subgroups, respectively. Differential expression analysis was performed using the “limma” R package [**2**]  Additional file 3: Supplementary Table 2. The DEGs in each cancer type
Genes (2074): ABCA10, ABCA8, ABCC9, ABCF1, ABCF3, ABCG4, ABHD12, ABHD16A, ABI3, ABRAXAS1, ACAD11, ACAP1, ACAT2, ACOT4, ACOT9, ACP2, ACSBG1, ACSL5, ACTR3B, ACVR2A, ADA2, ADAM23, ADAM28, ADAM8, ADAMDEC1, ADAMTS10, ADAMTS17, ADAMTSL2, ADAP2, ADCY5, ADD3, ADGRA2, ADGRA3, ADGRB1, ADGRB3, ADGRE1, ADGRE2, ADM, ADPRS, ADRA2B, AEBP1, AEN, AFAP1L1, AGBL3, AGTRAP, AHCYL2, AHRR, AIF1, AIFM2, AIM2, AK9, AKAP11, AKAP19, AKIP1, AKR1A1, AKR1B10, ALG13, ALMS1, ALPK3, AMDHD2, AMHR2, AMOTL1, ANGEL2, ANGPT4, ANGPTL2, ANGPTL3, ANKAR, ANKH, ANKRD13B, ANKRD22, ANKRD23, ANKRD34B, ANKRD37, ANKRD45, ANKRD46, ANKRD50, ANKRD9, ANO1, ANO2, AOAH, AP1B1, AP2M1, AP3M2, APAF1, APEX2, APOBEC3A, APOBEC3D, APOBEC3F, APOBEC3G, APOBEC3H, APOBR, APOC1, APOE, APOL1, APOL2, APOL3, APOL5, APOL6, APPL1, APPL2, AQP2, AQP7, AQP9, AR, ARAF, ARAP2, ARB2A, ARG2, ARHGAP27, ARHGAP30, ARHGAP42, ARHGAP45, ARHGAP9, ARHGDIA, ARHGEF10L, ARHGEF25, ARHGEF7, ARID4B, ARL6, ARMC9, ARPC5L, ASB2, ASCL2, ASIC1, ASL, ASPN, ASXL3, ATF5, ATF7, ATG3, ATL2, ATOX1, ATP1B2, ATP2B3, ATP6V0B, ATP6V0D1, ATP6V1G2, ATP8B2, ATPSCKMT, ATXN2, AVPI1, AVPR1A, B2M, B3GALNT2, B3GALT1, B3GALT4, B3GAT3, B3GNT3, B4GALT6, BAHCC1, BAK1, BATF, BATF2, BATF3, BAZ2B, BBS10, BCAR1, BCAS2, BCAS3, BCL2A1, BCL2L14, BCL7A, BCL7B, BCL9, BCLAF1, BCORL1, BDKRB1, BGN, BHLHE41, BICRAL, BID, BIN2, BIRC3, BLCAP, BMP2K, BMPR1B, BMPR2, BNC2, BRAP, BRD10, BRMS1, BRSK2, BSN, BST2, BTBD6, BTBD8, BTG3, BTK, BTLA, BTN2A1, BTN2A2, BTN3A1, BTN3A2, BTN3A3, BTNL9, C10orf67, C11orf42, C14orf93, C16orf54, C19orf38, C1GALT1C1, C1QA, C1QB, C1QC, C1QTNF2, C1QTNF7, C1QTNF9, C1orf162, C20orf96, C2CD5, C2orf76, C3AR1, C3orf70, C5AR1, C5orf15, C5orf58, CA13, CAB39L, CACNA1D, CACNA1G, CACNA1H, CACNB2, CACNB4, CADPS, CALCOCO2, CALHM6, CARF, CASC3, CASD1, CASKIN2, CASP1, CASP2, CASP3, CASP4, CASP5, CASZ1, CATSPER1, CBX5, CC2D2A, CCDC121, CCDC22, CCDC66, CCDC88B, CCKBR, CCL1, CCL2, CCL3, CCL4, CCL4L2, CCL5, CCL7, CCL8, CCM2, CCNT2, CCR1, CCR2, CCR5, CCR8, CCR9, CCRL2, CD109, CD14, CD163, CD180, CD2, CD200R1, CD22, CD226, CD247, CD27, CD274, CD300A, CD300C, CD300LB, CD300LF, CD300LG, CD38, CD3D, CD3E, CD3G, CD4, CD48, CD5, CD52, CD53, CD5L, CD6, CD68, CD7, CD72, CD74, CD80, CD84, CD86, CD8A, CD8B, CD96, CDC40, CDC42BPA, CDC42EP2, CDHR1, CDHR5, CDK19, CDK3, CDK5R1, CEACAM1, CEP126, CEP162, CEP290, CEP295, CEP68, CEP83, CEP95, CERKL, CFAP184, CFAP206, CFAP44, CFAP74, CFAP91, CFHR3, CGNL1, CHAD, CHGB, CHIC2, CHIT1, CHML, CHST10, CHSY3, CIAPIN1, CIB1, CIITA, CILK1, CIMAP1B, CKMT1A, CKMT1B, CLASP1, CLASP2, CLEC18C, CLEC4D, CLEC4E, CLEC6A, CLEC7A, CLIC1, CLK4, CMPK2, CMTM4, CMTM8, CMTR1, CNDP2, CNIH3, CNOT2, CNP, CNR1, CNRIP1, CNTN3, CNTN4, COA5, COG3, COL14A1, COL16A1, COL1A2, COL21A1, COL25A1, COQ8A, CORO1A, CORO7, COTL1, COXFA4L3, CPA1, CPAMD8, CPAP, CPSF6, CR1L, CRABP2, CRACD, CRAMP1, CREB3L2, CREBZF, CRIP1, CRMP1, CRPPA, CRTAM, CRTAP, CRTC1, CRYBB1, CRYM, CSAD, CSAG2, CSAG3, CSDC2, CSK, CSNK1G3, CSRNP3, CST7, CTLA4, CTPS2, CTSA, CTSD, CTSL, CTSS, CTSW, CTTNBP2, CX3CR1, CXCL10, CXCL11, CXCL13, CXCL16, CXCL9, CXCR3, CXCR6, CXorf38, CYB5R1, CYBA, CYBB, CYLD, CYP2A6, CYP3A4, CYP4A11, CYP4X1, CYRIB, CYTH3, CYTH4, CYTIP, DAAM2, DACT3, DAGLB, DAPP1, DBNL, DCAF8, DCANP1, DCHS1, DCHS2, DCTN4, DCUN1D2, DCUN1D5, DDA1, DDIT4L, DDO, DDX6, DDX60, DDX60L, DEF6, DENND2D, DENND4C, DESI2, DEUP1, DGKG, DHCR24, DHDDS, DHRS1, DHRS13, DHRS7C, DHX16, DHX57, DHX58, DIDO1, DIPK1C, DIRAS1, DIXDC1, DLG3, DLG4, DLX5, DMTF1, DMXL1, DNAH1, DNAJC12, DNAJC18, DNAJC5B, DNPEP, DOCK1, DOCK2, DOCK8, DOK2, DOK5, DOP1A, DPY19L2, DPY19L4, DRAM1, DRD1, DTHD1, DTNBP1, DTX2, DTX3, DTX3L, DUOX1, DUOX2, DUSP14, DUSP3, DZIP1L, EBF1, EBF2, EBF3, EBI3, EBNA1BP2, EBPL, ECM2, EDAR, EDC4, EDEM2, EDNRA, EEF1A1, EEF2, EFCAB13, EFHC1, EFHD2, EFS, EHBP1, EHD1, EHD3, EIF2A, EIF2AK2, EIF3E, EIF3H, EIF3L, EIF4A2, EIF4B, ELN, ELOVL1, ELOVL4, EMC9, EMILIN1, EMP2, ENDOD1, ENDOU, ENO1, ENOX1, ENPP1, ENTPD2, ENTPD3, EOMES, EPB41L1, EPB41L3, EPB41L5, EPC2, EPCAM, EPCIP, EPHA7, EPOP, EPSTI1, ERMP1, ESRP1, ETV2, ETV7, EVI2B, EXOC3L4, EXOSC6, EXTL2, EXTL3, FABP4, FADD, FAM117B, FAM135A, FAM13A, FAM13C, FAM161A, FAM168B, FAM171B, FAM178B, FAM181B, FAM186B, FAM229B, FAM32A, FAM43A, FAM53A, FAM76B, FAM78A, FASLG, FATE1, FAXC, FBN3, FBXL2, FBXL22, FBXO17, FBXO21, FBXO3, FBXO38, FBXO41, FBXO6, FBXW5, FBXW8, FCAR, FCER1A, FCER1G, FCGR1A, FCGR2A, FCGR3A, FCRL3, FCRL6, FDPS, FERMT3, FGD2, FGF13, FGF2, FGL2, FIBIN, FIGNL2, FIP1L1, FKBP7, FKBPL, FLT3LG, FMNL1, FMO1, FNBP4, FNDC3A, FOSL1, FOXA1, FOXD2, FOXF1, FOXJ2, FOXO3, FOXO3B, FOXP2, FOXP3, FPGS, FPR1, FPR2, FPR3, FRK, FRRS1L, FRY, FSTL3, FUOM, FUT1, FUT2, FUT9, FXYD1, FXYD2, FYB1, FZD1, FZD3, FZD4, FZD7, GAA, GABBR1, GABPA, GABRA2, GABRG1, GABRR1, GAL3ST3, GALNT11, GALNT18, GALR2, GAP43, GARRE1, GASK1A, GATAD2B, GBP1, GBP2, GBP3, GBP4, GBP5, GBP6, GBP7, GCH1, GDAP1, GDF7, GFI1, GFRA3, GGT1, GGTLC1, GID4, GIMAP1, GIMAP2, GIMAP4, GIMAP5, GJB2, GJD3, GK, GLCE, GLI1, GLI2, GLP2R, GLT8D1, GLT8D2, GMFG, GMIP, GMNN, GNA15, GNAO1, GNB2, GNGT2, GNLY, GNPAT, GOLGA6L10, GOLGA6L9, GOLGA7B, GOLGA8B, GPALPP1, GPAM, GPC4, GPD1L, GPHN, GPIHBP1, GPKOW, GPR132, GPR141, GPR158, GPR171, GPR174, GPR18, GPR31, GPR65, GPR84, GPRASP1, GPRASP2, GPRASP3, GPX7, GRAP2, GRB2, GREM2, GRID1, GRIK3, GRIN2A, GRIN3A, GRIP2, GRM2, GRM7, GRN, GSDMD, GSG1L, GSKIP, GSTA4, GSTK1, GSTO1, GTF2H4, GTPBP2, GTSF1, GUCY1A2, GULP1, GUSB, GZMA, GZMB, GZMH, GZMK, GZMM, H3-3A, H3C4, HACD1, HACE1, HAMP, HAUS8, HAVCR2, HBS1L, HCCS, HCK, HCLS1, HCRT, HCRTR2, HCST, HDAC2, HDAC5, HEATR9, HECTD2, HECTD4, HECW2, HELZ2, HEMK2, HERC5, HERC6, HESX1, HEXA, HFE, HHIP, HIP1, HK3, HLA-A, HLA-B, HLA-C, HLA-DMA, HLA-DMB, HLA-DOB, HLA-DPA1, HLA-DPB1, HLA-DQA1, HLA-DQB1, HLA-DRA, HLA-DRB1, HLA-E, HLA-F, HLA-G, HMGN4, HNRNPA1, HNRNPA1L2, HOXA11, HOXB3, HPCA, HPCAL4, HR, HS6ST2, HSD17B13, HSF2, HSH2D, HSPA12A, HSPB6, HTR3E, IBA57, ICA1L, ICAM1, ICAM3, ICOS, ICOSLG, IDO1, IFI27, IFI30, IFI35, IFI44, IFI44L, IFI6, IFIH1, IFIT1, IFIT1B, IFIT2, IFIT3, IFIT5, IFITM1, IFNB1, IFNG, IFNL1, IFNL2, IFT80, IFT81, IFT88, IGF2, IGFLR1, IGIP, IGSF9B, IKBKE, IKZF3, IL10RA, IL11RA, IL12RB1, IL12RB2, IL15, IL15RA, IL17D, IL17RA, IL17RD, IL18BP, IL1RN, IL21R, IL23A, IL27, IL2RB, IL2RG, IL32, IL4I1, ILRUN, IMPG1, INPP5A, INSR, INSYN1, INTS3, INTS8, IRAK1, IRAK1BP1, IRAK4, IRF1, IRF2, IRF2BP2, IRF4, IRF5, IRF7, IRF9, IRS1, ISG15, ISG20, ITFG2, ITGA10, ITGA2B, ITGAD, ITGAL, ITGAV, ITGAX, ITGB1BP2, ITGB2, ITGB7, ITK, ITPR2, JAKMIP1, JAKMIP3, JAM3, JCAD, JMY, JPH3, JRK, KANK2, KANSL1L, KAT6A, KAT6B, KAT8, KATNAL1, KAZALD1, KBTBD6, KBTBD7, KCNA3, KCNAB1, KCNC1, KCNG3, KCNH8, KCNJ10, KCNMB4, KCNQ2, KCTD7, KDM2B, KDM3B, KERA, KHDC4, KIAA1143, KIAA1191, KIAA1549, KIAA1586, KIF13B, KIF17, KIF3A, KIF7, KIR2DL1, KIR2DL4, KIR3DL1, KLF10, KLF12, KLHDC7B, KLHDC8A, KLHL13, KLHL3, KLHL32, KLHL42, KLHL7, KLK13, KLRC1, KLRC2, KLRC3, KLRC4, KLRD1, KLRK1, KMO, KPNA7, KRABD5, KRIT1, KRT39, KRT8, KRT86, KTI12, KYAT1, L3MBTL3, L3MBTL4, LACTB, LAG3, LAIR1, LAIR2, LAMA1, LAMA5, LAMP3, LANCL1, LAP3, LAPTM4B, LAPTM5, LARGE1, LAX1, LCA5, LCK, LCP1, LCP2, LDB1, LDB2, LDHA, LEMD3, LGALS3BP, LGALS7B, LGALS9, LGALS9C, LGMN, LHCGR, LILRA1, LILRA3, LILRA5, LILRA6, LILRB1, LILRB2, LILRB3, LILRB4, LIMA1, LIN9, LIPA, LIPI, LMBR1L, LONRF2, LPAR3, LPAR4, LRCH2, LRFN5, LRP12, LRP4, LRP6, LRR1, LRRC25, LRRC42, LRRC49, LRRC4B, LRRC55, LRRIQ4, LRRTM1, LSAMP, LSM10, LSP1, LST1, LTA, LTB, LTBP3, LTBP4, LUC7L, LUC7L2, LUC7L3, LY6E, LY86, LYPD5, LYPLA2, LYRM7, LYSMD1, MAB21L1, MACIR, MAG, MAGEL2, MAGI1, MAGOH, MAML3, MAN2B1, MAP1A, MAP2, MAP2K3, MAP3K11, MAP3K12, MAP4K1, MAP6, MAPK10, MAPRE3, MARCO, MARF1, MATCAP1, MBD2, MBTD1, MCOLN2, MDFI, MDH1B, MDM4, MED12, MED13L, MED21, MED23, MED4, MED8, MEF2D, MEFV, MEI1, MEIS1, MELTF, MESD, METAP1D, METRNL, MEX3B, MFAP4, MFSD12, MFSD6, MGAT1, MGAT2, MGAT3, MICB, MICU3, MIIP, MIMS1, MIMS2, MIPOL1, MKLN1, MKNK1, MLC1, MLKL, MMP12, MMP2, MMP25, MOB3C, MORN4, MOSMO, MOV10, MPDZ, MPP1, MPPED1, MPPED2, MRE11, MRPL2, MRPL48, MRPS12, MRTFB, MS4A4A, MS4A6A, MSANTD2, MSL1, MSR1, MSRB3, MSTN, MT1F, MT1H, MT2A, MTARC2, MTCL2, MTERF2, MTFP1, MTHFD1L, MTMR2, MTR, MTRF1, MTSS1, MTUS1, MTUS2, MTX3, MUL1, MX1, MX2, MYCBP, MYD88, MYLK4, MYO1D, MYO1F, MYO1G, MYO5C, MYO6, MYO7A, N4BP1, NAA16, NACA, NAGK, NANOG, NANS, NAP1L1, NAT2, NAV2, NAXD, NBEA, NBPF15, NCEH1, NCF1, NCF2, NCF4, NCK2, NCKAP1L, NECAB1, NECAP2, NECTIN1, NEU1, NEURL3, NEUROG3, NFAM1, NFASC, NFATC4, NFE2L3, NFKB2, NFKBIB, NFKBIE, NGEF, NGFR, NHS, NID2, NINJ1, NIPSNAP3B, NISCH, NKG7, NKPD1, NKTR, NLGN3, NLGN4X, NLRC5, NME9, NMI, NMNAT2, NNMT, NOCT, NOD1, NOD2, NODAL, NOL4L, NOP10, NOX5, NPHP1, NPHS1, NPL, NR1H4, NR2C1, NR2F2, NRIP2, NRXN2, NRXN3, NSDHL, NSL1, NT5C1A, NT5DC2, NTMT1, NTSR1, NUB1, NUDT22, NUMA1, NVL, NYAP1, OAS1, OAS2, OAS3, OASL, OBI1, OBSCN, OGFR, OGN, OLAH, OLFM1, OLFM2, OMD, OPTN, OR51E2, OR52N2, ORC2, OSBPL10, OSBPL8, OSGEPL1, OTOF, OTUD7A, OXNAD1, OXR1, P2RX4, P2RY10, P2RY6, PABPC4L, PABPC5, PADI3, PAIP2B, PAN2, PAN3, PANX2, PAOX, PAQR5, PARP10, PARP12, PARP14, PARP9, PARVG, PATL1, PATL2, PAXBP1, PBDC1, PBRM1, PCDH18, PCDH19, PCDHA13, PCDHB10, PCDHB12, PCDHB14, PCDHB16, PCDHB4, PCDHB9, PCED1B, PCGF5, PCK1, PCK2, PCMTD1, PCSK7, PCYT1B, PCYT2, PDC, PDCD1, PDCD10, PDCD1LG2, PDE1A, PDE2A, PDE3A, PDE4A, PDE5A, PDE7B, PDE8B, PDF, PDK4, PDLIM4, PDZRN3, PEF1, PELI2, PEX1, PFKM, PFN1, PGAM1, PGAP1, PGBD2, PGK1, PGP, PHACTR2, PHC1, PHETA2, PHF11, PHIP, PHKA2, PHLDB1, PI4K2A, PI4K2B, PIBF1, PIK3AP1, PIK3C2A, PIK3CD, PIK3R5, PIK3R6, PILRA, PIM2, PIP4P2, PISD, PIWIL2, PKD1, PKD2L1, PKDCC, PKIA, PKM, PKNOX1, PKNOX2, PLA2G15, PLA2G2D, PLA2G7, PLAAT2, PLAAT4, PLAC9, PLAUR, PLCE1, PLCG1, PLD3, PLD5, PLEK, PLEKHA5, PLEKHA6, PLEKHB1, PLEKHG1, PLEKHM3, PLEKHO1, PLEKHO2, PLIN4, PLPPR5, PLS1, PLSCR1, PLXNA2, PMCH, PML, PMS1, PNISR, PNMA8A, PODXL, POGZ, POLM, PPA1, PPCS, PPFIA2, PPIE, PPIF, PPIL1, PPIL6, PPIP5K1, PPM1E, PPP1CA, PPP1R1B, PPP2R2B, PPP2R3A, PPP3CC, PRCD, PRCP, PRDM6, PRDX1, PREB, PREPL, PRF1, PRH2, PRICKLE1, PRKAA1, PRKAR2B, PRKCB, PRKCQ, PRND, PROS1, PRPF39, PRPH, PRPS1, PRR12, PRR4, PRRG4, PRRT4, PRSS35, PRSS38, PRTFDC1, PRTG, PSAP, PSD3, PSG4, PSIP1, PSMA2, PSMA3, PSMA4, PSMA5, PSMA6, PSMA7, PSMB10, PSMB2, PSMB3, PSMB8, PSMB9, PSMC2, PSMC3, PSMC4, PSMD1, PSMD14, PSMD2, PSMD7, PSME1, PSME2, PSTPIP1, PSTPIP2, PTAFR, PTCH1, PTCH2, PTCRA, PTH1R, PTPDC1, PTPN2, PTPN22, PTPN6, PTPN7, PTPRC, PTPRCAP, PTPRG, PTPRJ, PTPRS, PUM2, PURG, PVRIG, PWWP2A, PWWP3B, PYGL, PYGO1, PYHIN1, QSER1, R3HDM2, RAB20, RAB32, RAB4A, RAB5IF, RAB8A, RAD21, RAD52, RANGAP1, RARA, RASAL3, RASGRP1, RASL10B, RB1CC1, RBM20, RBM39, RBMX, RBP1, RBP2, RCBTB1, RCBTB2, RCE1, RCOR3, RCVRN, RELA, RELB, RELT, RENBP, REPS1, RFTN2, RFX3, RGL4, RGS13, RGS17, RGS5, RHBDF2, RHOBTB2, RHOG, RHOH, RIC8B, RIGI, RIPK2, RMC1, RMND5A, RNASE2, RNASE6, RND3, RNF144A, RNF146, RNF149, RNF180, RNF181, RNF19B, RNF2, RNF213, RNF38, RNF7, RNH1, RO60, ROBO2, RP1, RPL15, RPL3, RPL4, RPL6, RPL7, RPN1, RPRD2, RPS23, RPS27L, RPS6, RPS6KA1, RPS6KA4, RPS6KA6, RPS6KB2, RPUSD4, RRAD, RRP15, RRP36, RSAD2, RSPO2, RSRC2, RTKN, RTN2, RTN4RL1, RTP4, RTP5, RUBCN, RUFY4, RUNDC3A, RUNX3, RXFP1, RYK, RYR2, S100A3, S1PR4, SAMD10, SAMD3, SAMD9, SAMD9L, SAMHD1, SAMSN1, SASH3, SBNO2, SCAMP1, SCG5, SCIMP, SCML4, SCN2A, SCN2B, SCN4A, SCN4B, SCO2, SCUBE2, SDHB, SDK2, SDS, SEC16B, SEC63, SECTM1, SELENOS, SELPLG, SEMA4A, SEMA4C, SEMA4D, SEMA6A, SEMA6C, SENP6, SENP7, SERPINA1, SERPINB8, SERPINF1, SERTAD1, SERTAD4, SESTD1, SETBP1, SETD1B, SETD5, SEZ6, SF3B1, SFRP2, SFRP5, SGCD, SH2D1A, SH2D2A, SH2D5, SH3BGRL2, SH3BP1, SH3BP5, SH3TC2, SH3YL1, SHFL, SHISA2, SIGLEC1, SIGLEC10, SIGLEC11, SIGLEC14, SIGLEC16, SIGLEC5, SIGLEC7, SIGLEC8, SIGLEC9, SIRPG, SIRT1, SIRT7, SIT1, SKAP1, SKI, SLA, SLA2, SLAMF1, SLAMF6, SLAMF7, SLAMF8, SLC13A4, SLC15A3, SLC16A6, SLC17A7, SLC18A1, SLC22A4, SLC23A2, SLC25A1, SLC25A21, SLC25A22, SLC25A27, SLC25A28, SLC25A37, SLC26A2, SLC26A7, SLC27A4, SLC2A5, SLC2A6, SLC31A2, SLC35B4, SLC35D4, SLC35E2B, SLC37A1, SLC39A1, SLC43A1, SLC50A1, SLC52A3, SLC66A1, SLC66A2, SLC6A4, SLC6A9, SLC7A3, SLC9A7, SLFN12L, SLX9, SMAD5, SMARCC2, SMARCE1, SMIM11, SMIM12, SMIM43, SMIM8, SMO, SMOC2, SMTNL1, SNAPC3, SNED1, SNPH, SNX11, SNX13, SNX16, SNX18, SNX20, SNX24, SNX29, SNX32, SOBP, SOD2, SORBS1, SOSTDC1, SOWAHA, SOWAHD, SOX4, SP1, SP100, SP110, SP140, SPAG1, SPATA6, SPI1, SPIC, SPICE1, SPIN3, SPN, SPRED2, SPRR2F, SPRR2G, SPRTN, SPRY2, SPRY4, SQOR, SREK1, SRGN, SRL, SRSF6, SSBP2, SSPN, ST3GAL4, ST6GAL2, ST8SIA2, STAC3, STAG2, STAP1, STAT1, STAT2, STAT4, STK10, STK36, STK38L, STK40, STPG3, STUM, STX11, STX16, STXBP4, STXBP5L, SUCLA2, SUDS3, SULT1C4, SUMO3, SUN1, SUSD4, SVEP1, SYNGAP1, SYNGR2, SYNPO2, SYT2, SYT7, SYTL3, SYTL5, TADA2B, TAFA3, TAP1, TAP2, TAPBP, TAPBPL, TARBP1, TARP, TAS2R14, TAS2R5, TASP1, TBC1D10C, TBC1D2, TBC1D32, TBL1Y, TBX18, TBX21, TBX5, TCF4, TCFL5, TCIRG1, TCN2, TCP11L2, TDRD6, TDRD7, TEAD2, TECTA, TEDC1, TENM1, TENT5B, TESPA1, TET1, TFAP4, TFEC, TGFB2, TGFB3, TGM2, THAP2, THEMIS, THEMIS2, THRA, THSD7B, THY1, TIA1, TIAM1, TIFAB, TIGD4, TIGIT, TIMP4, TIPE2, TLCD1, TLE2, TLK1, TLNRD1, TLR1, TLR2, TLR3, TM4SF18, TMC8, TMCO6, TMED5, TMEM106A, TMEM117, TMEM140, TMEM14B, TMEM14C, TMEM150B, TMEM150C, TMEM151B, TMEM168, TMEM17, TMEM217, TMEM229B, TMEM25, TMEM260, TMEM35A, TMEM41A, TMEM50A, TMEM51, TMEM59L, TMEM62, TMEM64, TMEM67, TMEM81, TMEM8B, TMEM92, TMPRSS13, TMPRSS9, TMTC4, TMUB2, TNC, TNFAIP2, TNFRSF12A, TNFRSF14, TNFRSF18, TNFRSF19, TNFRSF1B, TNFSF10, TNFSF13B, TNFSF18, TNFSF8, TNIP1, TNIP2, TNIP3, TNKS, TNN, TNRC6A, TNRC6B, TNS2, TOE1, TOM1L2, TOMM20, TOP1MT, TOR2A, TPCN1, TPMT, TPP2, TPT1, TRA2A, TRADD, TRAF1, TRAF2, TRAF3, TRAF3IP3, TRAF4, TRAFD1, TRAPPC3, TRARG1, TRAT1, TREML4, TREX1, TRIB2, TRIL, TRIM13, TRIM14, TRIM21, TRIM22, TRIM23, TRIM31, TRIM38, TRIM47, TRIM52, TRIM69, TRIM9, TRMT10B, TRNP1, TRPC1, TRPM2, TRPV3, TSC1, TSEN2, TSGA10, TSKU, TSPAN11, TSPAN12, TSPAN13, TSPAN33, TSPYL4, TTC21B, TTC3, TTC33, TTC38, TTYH2, TUB, TUBA1C, TUBB1, TUBB6, TUBE1, TULP3, TUSC3, TUT4, TWSG1, TXNDC11, TXNDC16, TYMP, TYROBP, TYSND1, UACA, UBA6, UBA7, UBASH3A, UBD, UBE2F, UBE2L6, UBE2Z, UBE3B, UBL3, UBXN8, UCP2, UFC1, UFL1, UGGT2, UNC119B, UNC13A, UNC93B1, UPF3A, UPP1, UQCC6, UQCRFS1, USH2A, USP13, USP18, USP21, USP22, USP45, USP53, UST, UXS1, VAMP5, VAMP8, VASH2, VAV1, VGLL3, VIP, VMO1, VPS9D1, VSIG4, VSIR, VSTM2A, VSTM4, VWA3A, WARS1, WAS, WASF1, WDR17, WDR35, WDR90, WFDC1, WLS, WWTR1, XAF1, XCL1, XCL2, XCR1, XPO6, XYLT1, YIPF1, ZAP70, ZBED8, ZBED8L, ZBP1, ZBTB10, ZBTB32, ZBTB8A, ZC2HC1A, ZC3H11A, ZC3H12A, ZC3H12D, ZC3H13, ZC3H4, ZCCHC14, ZCCHC2, ZCCHC24, ZCCHC7, ZDHHC15, ZDHHC17, ZDHHC18, ZFAND1, ZFHX3, ZFP14, ZFP37, ZFP62, ZFTA, ZFYVE9, ZKSCAN7, ZMYM5, ZMYND15, ZNF10, ZNF112, ZNF16, ZNF169, ZNF175, ZNF177, ZNF182, ZNF2, ZNF221, ZNF225, ZNF227, ZNF230, ZNF248, ZNF250, ZNF251, ZNF253, ZNF264, ZNF280C, ZNF280D, ZNF286A, ZNF292, ZNF30, ZNF300, ZNF33B, ZNF34, ZNF397, ZNF423, ZNF432, ZNF443, ZNF445, ZNF471, ZNF507, ZNF512, ZNF514, ZNF519, ZNF559, ZNF566, ZNF577, ZNF587, ZNF596, ZNF605, ZNF606, ZNF608, ZNF614, ZNF615, ZNF616, ZNF627, ZNF638, ZNF652, ZNF660, ZNF662, ZNF672, ZNF683, ZNF692, ZNF70, ZNF709, ZNF737, ZNF764, ZNF776, ZNF780B, ZNF782, ZNF785, ZNF80, ZNF804A, ZNF814, ZNF83, ZNF831, ZNF836, ZNF84, ZNF860, ZNFX1, ZNRD2, ZNRF3, ZRANB3, ZSCAN2, ZSWIM5, ZYX
